Paper: PMC7844900
Source: Rummagene, which extracts columns of genes from supplementary tables. Genes are given as human symbols even where the study used another organism, and not in the table's order.

Column: 12943_2021_1323_MOESM2_ESM.xlsx-Supplementary_Table_2-ACVR1
Caption: A cohort of **1**  Additional file 2: Supplementary Tables
Genes (138): MAP2K1, CDK12, TBX3, ROS1, TP53, MAP2K2, IDH1, CTNNB1, SRSF2, MAP2K4, HRAS, JUN, EGFR, MTOR, AXIN1, ERBB4, EP300, MAPK1, PIK3R1, TP63, KEAP1, GNAS, CBL, SMO, SMAD2, STAG2, NRAS, RUNX1, GNAQ, CCND1, KLF4, ETV6, XPO1, TGFBR2, APC, B2M, ERBB3, ATM, IRF4, TSC1, CDH1, CSMD3, KDR, MET, RAC1, MYCN, NF1, BCL10, KMT2D, ARID1B, PAX5, POLE, CASP8, HNF1A, LRP1B, CD79B, PDGFRA, H3-3A, KDM6A, PPP6C, RHOA, CREBBP, IL7R, CCND3, NFE2L2, STAT3, FGFR2, SETD2, BCL6, ERCC3, KMT2C, TCF7L2, PTEN, CDK4, EPAS1, RB1, SMARCA4, MAP3K1, CDKN2A, SMAD3, AR, JAK2, ALK, NSD1, SMARCB1, NTRK1, AKT1, SF3B1, ARID2, RARA, PPP2R1A, CTCF, ARID1A, FGFR3, BRAF, ATRX, KRAS, SPOP, RAF1, PIK3CA, IDH2, FOXL2, BCL2, RPL22, GATA3, STK11, H3C2, BCOR, APOB, FOXA1, PMS2, DNMT3A, PBRM1, IKZF1, VHL, ERBB2, KIT, RET, CBFB, FBXW7, NOTCH1, PTPN11, WT1, TET1, CDKN1B, CARD11, MED12, FLT3, RNF43, TRAF7, MAX, MYOD1, DNAJB1, U2AF1, SMAD4, NOTCH2, FUBP1, CIC

Column: 12943_2021_1323_MOESM2_ESM.xlsx-Supplementary_Table_3-Hugo_Symbol
Caption: A cohort of **1**  Additional file 2: Supplementary Tables
Genes (47): MED12, XPO1, PIK3R1, APOB, ARID2, EP300, BRAF, EGFR, KMT2C, ERBB3, KRAS, TP53, KMT2D, ERBB2, PTEN, HNF1A, SMAD4, PIK3CA, STK11, IDH2, CTNNB1, KDM6A, JUN, MET, CARD11, ATM, SF3B1, CDKN2A, TET1, POLE, RB1, ARID1A, NF1, IRF4, LRP1B, PTPN11, DNAJB1, KIT, RET, CBL, KDR, CSMD3, IL7R, CDH1, APC, MYOD1, STAT3

Column: 12943_2021_1323_MOESM2_ESM.xlsx-Supplementary_Table_4-Hugo_Symbol
Caption: A cohort of **1**  Additional file 2: Supplementary Tables
Genes (19): ERBB4, KMT2C, KMT2D, NOTCH1, APC, ERBB3, CSMD3, BRAF, EP300, PBRM1, NOTCH2, ARID1A, RNF43, TP53, KRAS, ATM, NF1, MYOD1, LRP1B

Column: 12943_2021_1323_MOESM2_ESM.xlsx-Supplementary_Table_5-Annotation
Caption: A cohort of **1**  Additional file 2: Supplementary Tables
Genes (6): AKR7L, CBLN4, ST3GAL1, TMEM240, PRDM11, GFI1
